Gene lists read by software from the paper's tables and supplementary files (Rummagene). Names were converted to human gene symbols, whatever the organism studied; row order is not kept.

Genes (8): E2F8, FEZF1, FOXM1, HES7, HMGA1, MACC1, RCOR2, ZIC2
Column: CAM4-10-2442.nxml--Gene_symbol
Caption: The PPI network of DEGs was built with Cytoscape (Figure **2**)  Top 10 genes co‐expressed with MACC1 in three co‐expression analysis databasesGene listSTX19B3GNT3ANKRD22ATP2C2OVOL1BSPRYELMO3KRTCAP3SPINT1CBLC

Genes (10): CAV1, EGFR, PHLDB2, PRSS8, RAB25, SGMS2, SH3D19, SPINT1, TFPI, TNFRSF12A
Column: CAM4-10-2442.nxml--SEEK

Genes (10): EPHA1, GRHL2, KDF1, LAD1, MARVELD3, OVOL1, PRSS8, RAB25, SPINT1, ST14
Column: CAM4-10-2442.nxml--Coexpedia

Genes (10): ANKRD22, ATP2C2, B3GNT3, BSPRY, CBLC, ELMO3, KRTCAP3, OVOL1, SPINT1, STX19
Column: CAM4-10-2442.nxml--Oncomine

Paper: PMC7982633
